Source: Rummagene, which extracts columns of genes from supplementary tables. Genes are given as human symbols even where the study used another organism, and not in the table's order.

Genes (7): CCL23 CXCL10 CXCL9 IL17A IL1B IL6 MMP9
Column: ppat.1009948.s009.docx-0-Cytokines
Caption: soluble immune factors were enriched in the coronal sulcus compared to the penile shaft (**S2 Table**)  Proportion of cytokines detectable in penile swabs at baseline.(DOCX)  Click here for additional data file

Paper: PMC8769335
